Paper: PMC4379512
Gene lists read by software from the paper's tables and supplementary files (Rummagene). Names were converted to human gene symbols, whatever the organism studied; row order is not kept.

Column: v1.xml-Table_2-Genetic_Mutation
Genes (7): AKT1, FSCB, MTOR, NDP, NF2, SMO, TET1
